Paper: PMC11568169
Gene lists read by software from the paper's tables and supplementary files (Rummagene). Names were converted to human gene symbols, whatever the organism studied; row order is not kept.

Column: 41419_2024_7232_MOESM4_ESM.xlsx-Sheet1-Table_S3_SMGs_identified_using_four_algorithms_in_the_rNEN_cohort
Genes (131): ACAD10, ACTR3C, AGO3, AJAP1, AKAP7, ANKRD31, ARL6IP1, ARL8B, B4GALNT3, BAG2, C9orf57, CACNA1A, CBX3, CCDC184, CD34, CD83, CLEC12A, CLEC6A, CLYBL, CNOT3, COPS3, CPT1C, CRABP1, CYTH3, DEFB104B, DNAJC25, DOCK11, DYDC1, FAM9A, FAM9B, FGG, FRG1, GPATCH11, GPR18, GPSM2, H3-3A, HCFC1, HEBP2, HLA-DRB5, HNRNPCL1, HS1BP3, HSD17B3, ICAM4, IL27, INIP, IRF2BPL, KLHL5, KPLCE, KRT37, KRTAP19-1, KRTAP19-6, KRTAP21-1, KRTAP4-8, KRTAP5-2, KRTAP6-1, LDHA, LMNTD1, LNP1, LYRM4, LYZL2, MAN2A1, MCFD2, MCM9, MED30, MISO1, MT1A, MUC4, NDUFA5, NEDD4, NME6, NRARP, NUDT3, NUDT4, OR12D2, OR1J4, OR2T4, OR2T8, OR51A2, OR8D1, PACRG, PAPOLA, PDHA1, PJA1, PLA2G7, PLEKHH1, POLD3, POMZP3, PTH2, PTPN7, PURB, RAB35, RAB41, RAP2C, RASA2, RBFOX2, RFPL4A, RHPN2, RMDN2, RNF207, RPH3AL, RPS14, RWDD4, SAMD1, SBDS, SIGLECL1, SLC38A1, SMC4, SNRPC, SPEF1, SRSF3, SSH2, STAG1, STC1, SUPV3L1, TBCA, TEX11, TMEM14A, TMEM170A, TMEM183A, TRAPPC6B, TSPAN13, TXNDC9, UBE2NL, UPK2, VAMP7, WBP2NL, YLPM1, ZCCHC17, ZNF436, ZNF593, ZNF695

Column: 41419_2024_7232_MOESM4_ESM.xlsx-Sheet1-Unnamed_1
Genes (39): ADCY9, AHNAK2, AKAP6, ANKRD18B, ARHGEF26, BPTF, CDH23, HCAR3, HMCN1, KLHL5, KMT2C, KRT37, LRRC9, LRRIQ1, MAD2L1BP, MAGEB16, MCM3AP, MKS1, MUC16, MUC19, MUC2, MUC4, NBPF1, NBPF14, NEB, OR10G9, OR12D2, OR2T8, PACRG, RAPH1, SIRPB1, TTN, WDFY4, WDR87, ZNF430, ZNF493, ZNF721, ZNF737, ZNF91

Column: 41419_2024_7232_MOESM4_ESM.xlsx-Sheet1-Unnamed_2
Genes (12): ANKRD18B, GOLGA6C, MUC16, NBPF15, PRKCB, STIM2, VCX, ZNF208, ZNF493, ZNF721, ZNF845, ZNF90

Column: 41419_2024_7232_MOESM4_ESM.xlsx-Sheet1-Unnamed_3
Genes (82): ADGRF5, ARHGEF26, ATP5MJ, ATXN2, BAG2, BPIFC, C5orf52, CGB7, CORO1B, CRABP1, EPB41L2, FAM13B, FAM9A, FGG, FPGT-TNNI3K, GGT6, HCAR3, HLA-DRB5, HNRNPCL1, IL27, JCHAIN, KPLCE, KRT37, KRTAP19-1, KRTAP21-1, KRTAP4-8, KRTAP5-2, LYRM4, MAD2L1BP, MAGEB16, MAML3, MAN2A1, MCFD2, MKS1, MMP26, MUC19, MUC22, MYO9A, NBPF14, NDEL1, NDUFA5, OR10G9, OR10X1, OR12D2, OR2T8, OR6J1, PABPN1, PACRG, PJA1, PLA2G7, POLD3, PPM1K, PYURF, RAP2C, RBFOX2, RBL1, RGS7, RHPN2, RNF207, SAMD1, SBNO1, SIRPB1, SLC25A14, SLC30A6, SLC7A10, SMC4, STAG1, STC1, TBC1D10B, TIMP1, TMEFF1, TMEM170A, TNNI3K, TNRC6B, TRAPPC6B, TSLIG3A, WFDC3, ZNF254, ZNF429, ZNF430, ZNF493, ZNF695

Column: 41419_2024_7232_MOESM5_ESM.xlsx-Sheet1-Table_S4_Frequency_of_mutation_combined_with_LOH_of_each_HC-SMG_in_the_rNEN_cohort; 41419_2024_7232_MOESM5_ESM.xlsx-Sheet1-Unnamed_6
Genes (49): ANKRD18B, ARHGEF26, BAG2, CRABP1, FAM9A, FGG, HCAR3, HLA-DRB5, HNRNPCL1, IL27, KLHL5, KPLCE, KRT37, KRTAP19-1, KRTAP21-1, KRTAP4-8, KRTAP5-2, LYRM4, MAD2L1BP, MAGEB16, MAN2A1, MCFD2, MKS1, MUC16, MUC19, MUC4, NBPF14, NDUFA5, OR10G9, OR12D2, OR2T8, PACRG, PJA1, PLA2G7, POLD3, RAP2C, RHPN2, RNF207, SAMD1, SIRPB1, SMC4, STAG1, STC1, TMEM170A, TRAPPC6B, ZNF430, ZNF493, ZNF695, ZNF721

Column: 41419_2024_7232_MOESM6_ESM.xlsx-outG1-Table_S5_Mutational_hotspots_identified_in_the_rNEN_cohort
Genes (8): ACTA1, ATXN2, CACNA1A, MUC16, MUC22, RYR3, TTN, WDFY4
